Gene lists read by software from the paper's tables and supplementary files (Rummagene). Names were converted to human gene symbols, whatever the organism studied; row order is not kept.

Genes (19): MCAM, THY1, SMN1, TCF21, PECAM1, DDR2, POSTN, PTPRC, TAGLN, NGFR, ANPEP, ITGB1, CSPG4, CD44, MYH11, CD34, VIM, NT5E, COL1A1
Column: v1.xml-Table_1-Marker

Paper: PMC7931507
